Source: Rummagene, which extracts columns of genes from supplementary tables. Genes are given as human symbols even where the study used another organism, and not in the table's order.

Genes (5): CD4, ZBTB24, HELLS, CDCA7, DNMT3B
Column: 10875_2024_Article_1786.nxml-Table_5-Genetic_subtype

Paper: PMC11339087
